Paper: PMC11357983
Source: Rummagene, which extracts columns of genes from supplementary tables. Genes are given as human symbols even where the study used another organism, and not in the table's order.

Column: 44161_2023_370_MOESM14_ESM.xlsx-Figure_7d-Unnamed_1
Genes (5): DSG2, DSP, GJA1, JUP, PKP2
